Gene lists read by software from the paper's tables and supplementary files (Rummagene). Names were converted to human gene symbols, whatever the organism studied; row order is not kept.

Genes (5): ATM, IRF1, RBM8A, SLC22A7, WWOX
Column: ao0c01330.nxml--soil_ID
Caption: Koc, groundwater ubiquity score (GUS), leachability index (LIX), and hysteresis index (HI) were calculated (**Table 2**)  Environmental Health Risk Assessment of 2,4-D Sorption–Desorption in Urban SoilsaATCTARMARSALWABWATNLTFORFLE

Paper: PMC7288697
